Paper: PMC10244384
Source: Rummagene, which extracts columns of genes from supplementary tables. Genes are given as human symbols even where the study used another organism, and not in the table's order.

Column: 41467_2023_38946_MOESM3_ESM.xlsx-Fig_2C-Unnamed_1
Genes (6): MMP9, TUT4, HHAT, UTP20, PHLPP2, APELA

Column: 41467_2023_38946_MOESM3_ESM.xlsx-Fig_S5B-Unnamed_1
Genes (5): UTP20, PHLPP2, MMP9, HHAT, TUT4
